Paper: PMC6826322
Source: Rummagene, which extracts columns of genes from supplementary tables. Genes are given as human symbols even where the study used another organism, and not in the table's order.

Column: or-42-06-2473.nxml--Hub_gene
Caption: determined that there were 12 possible hub genes, 2 of which are in common (**Table I**)  Twelve hub genes are found in the GSE39582 and TCGA datasetPLAGL2POFUT1TTI1ASXL1AAR2PIGUSTAU1DYNLRB1NELFCDZSWIM3MOCS3TM9SF4
Genes (12): TTI1 STAU1 MOCS3 PIGU ASXL1 NELFCD TM9SF4 AAR2 DYNLRB1 ZSWIM3 PLAGL2 POFUT1
